Paper: PMC11016462
Source: Rummagene, which extracts columns of genes from supplementary tables. Genes are given as human symbols even where the study used another organism, and not in the table's order.

Column: v319.xml-Table_2-SYMBOL
Genes (7): IGFBP3, PTGFR, LCN2, GPR55, OLR1, GLRA3, EDIL3
